Gene lists read by software from the paper's tables and supplementary files (Rummagene). Names were converted to human gene symbols, whatever the organism studied; row order is not kept.

Genes (51): TRIM38, TRIM21, IFITM1, ICAM1, IFI27, IFI30, ISG20, TRIM46, TRIM8, IFNGR1, IFI6, SP100, IFITM2, MT2A, IRF2, B2M, IFIT3, IP6K2, TRIM22, EIF4G3, RIGI, PML, STAT3, BST2, IRF7, OAS1, SPHK1, PTAFR, TP53, EGR1, IRF6, TUBB3, TRIM2, OASL, SMAD7, ISG15, STAT2, STAT1, IRF1, IFITM3, OAS3, UBE2L6, IFIT2, IFIT1, CD44, TUBB4A, TRIM5, HERC5, USP18, IRF9, IFI35
Column: mmc3.xlsx-Sheet1-Gene

Genes (35): OASL, BATF2, MKI67, IFI44, IFI27, IFI44L, RIGI, ANAPC1, PLSCR1, IFITM1, HSH2D, IFI35, BST2, GDF15, IRF7, LMNB1, IFIH1, HERC5, EPSTI1, OAS2, CDKN1A, HERC6, PCNA, MX1, CDC20, DDX60, OAS1, BIRC5, TMEM140, MX2, OAS3, IFIT3, PLAAT4, IFIT1, STAT1
Column: mmc4.csv--Unnamed_0; mmc5.csv--Unnamed_0

Paper: PMC11574522
